Paper: PMC10951342
Source: Rummagene, which extracts columns of genes from supplementary tables. Genes are given as human symbols even where the study used another organism, and not in the table's order.

Column: 41598_2024_56757_MOESM2_ESM.xlsx-Sheet3-gene
Genes (10): HSPA5 GMPS HTR2C NCAM2 BDKRB2 LYRM4 MAP3K7 RAC2 SSR3 ARPC5L

Column: 41598_2024_56757_MOESM3_ESM.xlsx-Sheet2-gene_name
Genes (31): HSP90AA1 AMDHD1 AREG ABCA1 PDCD6IP RPP40 SANBR CFAP100 HSPA5 ZFAND2A NDUFB1 BAG3 GNGT2 CBLL1 KCNJ2 RAMAC JMJD6 SLC25A5 NRK VBP1 TUBB4B HSPA8 LYRM4 SPATA7 PSEN1 ACKR2 NEO1 AGAP3 OXSR1 NFRKB TMC7

Column: 41598_2024_56757_MOESM3_ESM.xlsx-Sheet3-gene_name
Genes (20): MFSD6 MRPL35 DNM1 PHLPP1 SYDE1 FAP PRKAG2 TMTC2 NELFB HSPA5 HKDC1 HSPA8 RPS24 DNAJC6 SEPTIN10 CUBN AOC1 EIF4E BTK MMGT1

Column: 41598_2024_56757_MOESM3_ESM.xlsx-Sheet4-gene_name
Genes (93): DTWD1 PAFAH2 XRCC6 MTFMT GFUS GPRC5C PHIP KIF21A SPTY2D1 OGFR ARHGEF7 SMCR8 PPP2R5C NECAP1 RPP25L KCTD20 WDR89 NOX1 TLK2 PRKAA1 TFAP4 PLEKHM2 NTAN1 DGLUCY IPPK GTF2B ITGA6 KIAA0513 AHSA1 HEPH ELN TTC13 PLPP2 SLC24A1 ACTB RPN1 HIPK2 FUBP1 KIAA0232 SPR NFE2L2 TRIM9 ITGA8 MACC1 ATRX POLR1B BEND5 AKR1D1 HMGCL C8B DYNC1H1 TAX1BP1 NCALD PARP12 SH2D3C HTT HACE1 ENSA MRPS18A SDCBP2 ENO1 GLCCI1 NR2F6 PIK3CB PRXL2A COX11 NCAPH2 SLC7A11 STT3B VPS4B JPT1 NACA DMD KCNB1 SPECC1L AP3S1 ZC3H14 INHBA PODXL NEBL CDKN2B ZNF385B UBXN7 ENTPD2 NBEAL2 KIRREL1 MGST3 IDH2 CRIPT NR3C1 KCTD2 LOXL4 CLK4

Column: 41598_2024_56757_MOESM3_ESM.xlsx-Sheet5-gene_name
Genes (37): COP1 ASB12 ARHGAP39 SLC10A7 UGT8 ZNF207 CLN5 HMGCL SEMA3G PPFIBP1 NEK3 NIPAL3 SNRPA1 PLXNB3 MFSD11 NFE2L2 DGLUCY MFF TIMD4 PACSIN1 PTGES3L NECAP1 ANKRD46 NAA35 TMEM132A FUBP1 NOAZFP ZBTB7A ATP2A3 GLUL NAA50 PHKA1 PUM3 LRRFIP1 C8G NBN HACL1

Column: 41598_2024_56757_MOESM4_ESM.xlsx-meta-genes-gene_name
Genes (130): RNF113B VAV3 SEC22B SYNJ2BP MTFR1L RELN TNIP1 DNAAF9 DYNC1H1 ABCC9 SNU13 OGA PSMD10 SURF4 CECR2 PPA2 AKR1D1 CYP1A2 EIF2A FZD4 TMEM254 ATP5MF DYNC2I1 ATXN3L GSPT2 RNF11 QPRT CFAP97 ARF4 ARID5B CBLL1 SELENOK GLRX5 GLRX EIF5B AMDHD1 NR3C1 NIPSNAP1 VCL EXOSC2 LIMA1 EGLN3 PRPF40A IGF1R ZFAND6 HSPA5 KLHL24 UBR5 ABCC8 MRC1 CDH15 TMEM131 CNIH1 INTS9 VDAC2 PCMTD1 SOCS3 BIRC6 TRIM9 DYNLT3 CD80 ADA GJA3 KIF7 RUSC2 PIM3 KCTD2 SH2D3C RPS24 BLMH YIPF5 ITIH2 MAT1A PDGFD PSEN1 EIF4B SPATA7 PTPN9 PAH TAT RBPJ ABHD17C ZNF503 HHIP ELF3 EEF2K FGFR3 PRXL2A TIMP3 ARCN1 LRIG2 PPM1K PRRC1 C6orf62 DHX8 PNPLA7 SDF2L1 HIGD1C NLGN3 ACVR1B FAM43A HELB NAA20 SPIRE1 NELFA MED6 MBLAC1 EIF1AX MAP4K4 CUX1 PHLPP1 CYP2U1 THSD4 BET1 HYCC1 LY6E U2AF1 FGD3 LRP12 BEND5 UBN2 PPIB PSMD12 FTO HSPA13 ERLEC1 PHKA2 ZBTB39 INSR TXNDC11

Column: 41598_2024_56757_MOESM6_ESM.xlsx-97_significant_corrolations-gene
Genes (90): ACVR1B SH2D3C ABCC9 ITIH2 TAT MAT1A SPIRE1 INTS9 LRP12 NR3C1 GLRX PIM3 PPA2 CBLL1 MRC1 ZNF503 ARF4 DYNC1H1 NELFA BIRC6 ABHD17C RELN ZFAND6 ZBTB39 PHLPP1 NIPSNAP1 EGLN3 FZD4 TIMP3 UBR5 TMEM131 ABCC8 TNIP1 QPRT SURF4 RUSC2 PCMTD1 CUX1 EEF2K CYP2U1 HHIP KCTD2 GSPT2 VDAC2 PSMD10 YIPF5 CECR2 PHKA2 THSD4 AMDHD1 PSEN1 CD80 ARCN1 PNPLA7 VCL ARID5B OGA MTFR1L KIF7 FAM43A RBPJ DHX8 GLRX5 HYCC1 PTPN9 TMEM254 SPATA7 VAV3 KLHL24 MED6 GJA3 DYNC2I1 ATXN3L MAP4K4 NLGN3 BEND5 PPM1K PAH DNAAF9 UBN2 IGF1R ATP5MF INSR ADA PRXL2A C6orf62 FTO PRPF40A EIF4B LRIG2

Column: 41598_2024_56757_MOESM7_ESM.xlsx-miRNA-meta_genes-gene_name
Genes (119): KIF7 ZBTB39 C6orf62 HSPA5 RNF113B EEF2K SOCS3 TNIP1 ARF4 PRXL2A FGD3 HYCC1 DHX8 LRIG2 BLMH PSMD10 SDF2L1 ELF3 PPM1K VDAC2 LIMA1 EIF1AX MRC1 HIGD1C RELN ABCC8 DNAAF9 ABHD17C VCL ERLEC1 FAM43A PPA2 ZNF503 EIF2A PRRC1 LY6E EIF5B PPIB PSEN1 INSR ZFAND6 ARID5B CBLL1 AMDHD1 HHIP NLGN3 BET1 PDGFD NIPSNAP1 PTPN9 IGF1R HELB MBLAC1 TAT PNPLA7 ARCN1 DYNLT3 KCTD2 CYP1A2 NAA20 ADA MAP4K4 U2AF1 NELFA OGA RUSC2 NR3C1 PHKA2 UBR5 ITIH2 FZD4 MTFR1L TMEM254 UBN2 PRPF40A FTO ACVR1B INTS9 CDH15 TIMP3 YIPF5 CYP2U1 BEND5 TRIM9 SPIRE1 TXNDC11 AKR1D1 SURF4 HSPA13 CD80 DYNC1H1 EXOSC2 BIRC6 LRP12 PIM3 GJA3 RNF11 QPRT SNU13 FGFR3 SH2D3C EGLN3 GLRX5 VAV3 CECR2 CNIH1 GSPT2 PHLPP1 RBPJ SPATA7 PCMTD1 THSD4 CUX1 PSMD12 EIF4B SYNJ2BP TMEM131 SELENOK KLHL24
